Paper: PMC12150110
Source: Rummagene, which extracts columns of genes from supplementary tables. Genes are given as human symbols even where the study used another organism, and not in the table's order.

Column: main.nxml-Table_1-Gene
Genes (15): FTSJ3, KRT72, ORC1, TRIM5, FOXO1, BACH2, LAPTM5, PEBP1, ZNF304, HMGB1, FBXO34, CARD8, MRTFB, SAMHD1, SP1
